Paper: PMC12120985
Gene lists read by software from the paper's tables and supplementary files (Rummagene). Names were converted to human gene symbols, whatever the organism studied; row order is not kept.

Column: nn4c18874_si_001.pdf-3-Gene
Genes (6): BCL2 CD274 GAPDH IL6 NGF PDP1
